Paper: PMC12521401 (part 4 of 4)
Gene lists read by software from the paper's tables and supplementary files (Rummagene). Names were converted to human gene symbols, whatever the organism studied; row order is not kept.

Column: 41598_2025_19697_MOESM3_ESM.xlsx-Supplementary_Table_S18-Supplementary_Table_S18_Utilize_the_MAGMA_-_selected_tissue_pairs_to_analyze_the_gene_regions_of_UWP_by_FUSION
Genes (62): ACADVL, ADAM15, ANKK1, ARFRP1, ATP2A1, ATXN2L, BEGAIN, BICRA, C1QTNF4, CAPN3, CCM2, CCNT2, CHRNB1, CLN3, CRIPT, DAG1, DCAF4, DCAKD, EIF3C, FAM53A, FNBP4, GANC, GMPPB, HSD3B7, IL20RB, ITIH3, KPTN, MAST3, MMP24OS, MON1A, MPV17L2, MST1R, MYBPC3, MYH7B, NLRP1, NPIPB6, NPIPB7, PABPC4, RASSF1, RBM6, REEP3, RFT1, RHOF, RMC1, RSRC2, SFMBT1, SGF29, SH2B1, SPDYE5, SPNS1, STX1B, SULT1A2, TMED6, TMEM150B, TNFSF13, TRPC4AP, TUFM, UBA7, UQCC1, VPS26C, ZBTB7A, ZNF668

Column: 41598_2025_19697_MOESM3_ESM.xlsx-Supplementary_Table_S18-Unnamed_1
Genes (63): ACADVL, ADAM15, ANKK1, ARFRP1, ATP2A1, ATXN2L, BEGAIN, BICRA, C1QTNF4, CAPN3, CCM2, CCNT2, CHRNB1, CLN3, CRIPT, DAG1, DCAF4, DCAKD, EIF3C, FAM53A, FNBP4, GANC, GMPPB, HSD3B7, ID1, IL20RB, ITIH3, KPTN, MAST3, MMP24OS, MON1A, MPV17L2, MST1R, MYBPC3, MYH7B, NLRP1, NPIPB6, NPIPB7, PABPC4, RASSF1, RBM6, REEP3, RFT1, RHOF, RMC1, RSRC2, SFMBT1, SGF29, SH2B1, SPDYE5, SPNS1, STX1B, SULT1A2, TMED6, TMEM150B, TNFSF13, TRPC4AP, TUFM, UBA7, UQCC1, VPS26C, ZBTB7A, ZNF668

Column: 41598_2025_19697_MOESM3_ESM.xlsx-Supplementary_Table_S19-Supplementary_Table_S19_Utilize_the_MAGMA_-_selected_tissue_pairs_to_analyze_the_gene_regions_of_ALM_by_FUSION
Genes (72): ABCF3, ACVR2B, ADCY3, ATAD2B, B3GNT7, BMPR2, C1orf122, CENPO, CROCC, CTSS, CXCR1, CXCR2, CYBRD1, DCAF16, DGKQ, DNAJC27, EIF4G3, ENSA, EXOG, FAAP20, FAM177B, FAM228B, GOLPH3L, HMCES, HORMAD1, HSPD1, INPP5B, IP6K2, KYAT3, LAMC1, LAP3, LYPLAL1, MDM4, MERTK, METTL13, METTL8, MFSD2B, MIER1, MTOR, MUC1, NCOA1, NOA1, NRBP1, NUCKS1, NUCLEOLIN, PABPC4, PASK, PEX14, PLCL1, PM20D1, PNKD, PRKCZ, PRRT3, PSRC1, PTRHD1, RAB29, RERE, RNF181, ROCK2, RPRD2, RRP15, SENP7, SETDB1, SF3A3, SLC26A1, SLC41A1, TACC3, UBE2F, UBXN2A, UGDH, UTP11, ZBTB38

Column: 41598_2025_19697_MOESM3_ESM.xlsx-Supplementary_Table_S19-Unnamed_1
Genes (73): ABCF3, ACVR2B, ADCY3, ATAD2B, B3GNT7, BMPR2, C1orf122, CENPO, CROCC, CTSS, CXCR1, CXCR2, CYBRD1, DCAF16, DGKQ, DNAJC27, EIF4G3, ENSA, EXOG, FAAP20, FAM177B, FAM228B, GOLPH3L, HMCES, HORMAD1, HSPD1, ID1, INPP5B, IP6K2, KYAT3, LAMC1, LAP3, LYPLAL1, MDM4, MERTK, METTL13, METTL8, MFSD2B, MIER1, MTOR, MUC1, NCOA1, NOA1, NRBP1, NUCKS1, NUCLEOLIN, PABPC4, PASK, PEX14, PLCL1, PM20D1, PNKD, PRKCZ, PRRT3, PSRC1, PTRHD1, RAB29, RERE, RNF181, ROCK2, RPRD2, RRP15, SENP7, SETDB1, SF3A3, SLC26A1, SLC41A1, TACC3, UBE2F, UBXN2A, UGDH, UTP11, ZBTB38

Column: 41598_2025_19697_MOESM3_ESM.xlsx-Supplementary_Table_S20-Supplementary_Table_S20_Utilize_the_MAGMA_-_selected_tissue_pairs_to_analyze_the_gene_regions_of_HGSL_by_FUSION
Genes (113): ABHD3, ACVR2B, ADCY3, AOPEP, APEH, ARHGAP19, ARID3B, AS3MT, ATAD2B, ATP6V1E2, AXIN2, BANF1, BCKDHB, BCKDK, C1QTNF4, CABLES1, CALCRL, CCNT2, CCS, CENPO, CENPW, CEP192, CHP1, CHRNB1, CRAT, CSE1L, DARS1, DCAF16, DNAJC27, DOT1L, DPP3, DYM, EDEM2, EMB, ERP27, EXOG, FHIP1A, FNBP4, FRAT1, FZD2, GINM1, GPNMB, HOXB2, HOXB3, HSD3B7, IGSF9B, INO80E, IST1, IVNS1ABP, KANSL1, KIF1B, KNOP1, L3MBTL3, LRPPRC, LRRC37A2, MALSU1, MAN2C1, MCM6, MLST8, MMP24, MMP24OS, MRPL10, MYH7B, NCOA1, NHEJ1, NUCKS1, NUP43, PILRB, PIP4K2B, PKD1L3, PLEKHA3, PLEKHM1, PM20D1, PML, PRDX3, PRKAG1, PSMB3, PTPA, PTPN1, PTRHD1, RAB29, RETREG2, RFT1, RNF2, SKAP1, SLC22A4, SLC22A5, SLC41A1, SLC5A11, SMARCD2, SNAP47, STAG3, STOML1, STX1B, TBX6, TCF12, TIPE3, TMEM163, TRPC4AP, TTC21A, TTC3, UQCC1, USP8, UVSSA, VKORC1, WAC, WASHC3, YPEL3, ZBTB38, ZCWPW1, ZNF664, ZNF668, ZNF875

Column: 41598_2025_19697_MOESM3_ESM.xlsx-Supplementary_Table_S20-Unnamed_1
Genes (114): ABHD3, ACVR2B, ADCY3, AOPEP, APEH, ARHGAP19, ARID3B, AS3MT, ATAD2B, ATP6V1E2, AXIN2, BANF1, BCKDHB, BCKDK, C1QTNF4, CABLES1, CALCRL, CCNT2, CCS, CENPO, CENPW, CEP192, CHP1, CHRNB1, CRAT, CSE1L, DARS1, DCAF16, DNAJC27, DOT1L, DPP3, DYM, EDEM2, EMB, ERP27, EXOG, FHIP1A, FNBP4, FRAT1, FZD2, GINM1, GPNMB, HOXB2, HOXB3, HSD3B7, ID1, IGSF9B, INO80E, IST1, IVNS1ABP, KANSL1, KIF1B, KNOP1, L3MBTL3, LRPPRC, LRRC37A2, MALSU1, MAN2C1, MCM6, MLST8, MMP24, MMP24OS, MRPL10, MYH7B, NCOA1, NHEJ1, NUCKS1, NUP43, PILRB, PIP4K2B, PKD1L3, PLEKHA3, PLEKHM1, PM20D1, PML, PRDX3, PRKAG1, PSMB3, PTPA, PTPN1, PTRHD1, RAB29, RETREG2, RFT1, RNF2, SKAP1, SLC22A4, SLC22A5, SLC41A1, SLC5A11, SMARCD2, SNAP47, STAG3, STOML1, STX1B, TBX6, TCF12, TIPE3, TMEM163, TRPC4AP, TTC21A, TTC3, UQCC1, USP8, UVSSA, VKORC1, WAC, WASHC3, YPEL3, ZBTB38, ZCWPW1, ZNF664, ZNF668, ZNF875

Column: 41598_2025_19697_MOESM3_ESM.xlsx-Supplementary_Table_S21-Supplementary_Table_S21_Utilize_the_MAGMA_-_selected_tissue_pairs_to_analyze_the_gene_regions_of_HGSR_by_FUSION
Genes (115): ADCY3, AK9, ANKRD11, AOPEP, ARHGAP19, ATP2A1, ATXN2L, AXIN2, BCKDHB, BCKDK, C1QTNF4, CABLES1, CCNT2, CCS, CDYL2, CENPO, CENPW, CEP192, CHP1, CHRNB1, COLGALT2, CRAT, CSE1L, CSNK1G3, DARS1, DCAF16, DCBLD2, DLG5, DNAJC27, DOT1L, DPP3, DYM, EDEM2, ERP27, EXOG, FHIP1A, FNBP4, FRAT1, GINM1, HABP4, HOXB2, HOXB3, INO80E, IVNS1ABP, KANSL1, KIAA0753, L3MBTL3, LATS1, LRPPRC, LRRC37A2, MAN2C1, MAP3K3, MAPRE1, MMP24, MMP24OS, MRPL28, MYH7B, MYLK4, NCOA1, NHEJ1, NPIPB6, NPIPB7, NUCKS1, NUP43, NUTM2B, NUTM2E, PIP4K2B, PKD1L3, PLEKHA3, PLEKHM1, PM20D1, PML, PPP6C, PSMB3, PTPA, PTPN1, PTRHD1, RAB29, RAB34, RFT1, SCAND1, SENP6, SH2B1, SKAP1, SLC22A4, SLC22A5, SLC23A3, SLC41A1, SLC5A11, SMARCD2, SNAP47, SNUPN, SPNS1, STOML1, STRADA, SULT1A1, SULT1A2, TAX1BP1, TCF12, TIPE3, TMEM163, TNFSF12, TNFSF13, TP53INP2, TRPC4AP, TTC21A, TUFM, TXNDC17, UQCC1, UVSSA, YPEL3, ZBTB38, ZNF664, ZNF668, ZNF875

Column: 41598_2025_19697_MOESM3_ESM.xlsx-Supplementary_Table_S21-Unnamed_1
Genes (116): ADCY3, AK9, ANKRD11, AOPEP, ARHGAP19, ATP2A1, ATXN2L, AXIN2, BCKDHB, BCKDK, C1QTNF4, CABLES1, CCNT2, CCS, CDYL2, CENPO, CENPW, CEP192, CHP1, CHRNB1, COLGALT2, CRAT, CSE1L, CSNK1G3, DARS1, DCAF16, DCBLD2, DLG5, DNAJC27, DOT1L, DPP3, DYM, EDEM2, ERP27, EXOG, FHIP1A, FNBP4, FRAT1, GINM1, HABP4, HOXB2, HOXB3, ID1, INO80E, IVNS1ABP, KANSL1, KIAA0753, L3MBTL3, LATS1, LRPPRC, LRRC37A2, MAN2C1, MAP3K3, MAPRE1, MMP24, MMP24OS, MRPL28, MYH7B, MYLK4, NCOA1, NHEJ1, NPIPB6, NPIPB7, NUCKS1, NUP43, NUTM2B, NUTM2E, PIP4K2B, PKD1L3, PLEKHA3, PLEKHM1, PM20D1, PML, PPP6C, PSMB3, PTPA, PTPN1, PTRHD1, RAB29, RAB34, RFT1, SCAND1, SENP6, SH2B1, SKAP1, SLC22A4, SLC22A5, SLC23A3, SLC41A1, SLC5A11, SMARCD2, SNAP47, SNUPN, SPNS1, STOML1, STRADA, SULT1A1, SULT1A2, TAX1BP1, TCF12, TIPE3, TMEM163, TNFSF12, TNFSF13, TP53INP2, TRPC4AP, TTC21A, TUFM, TXNDC17, UQCC1, UVSSA, YPEL3, ZBTB38, ZNF664, ZNF668, ZNF875

Column: 41598_2025_19697_MOESM3_ESM.xlsx-Supplementary_Table_S22-Supplementary_Table_S22_Utilize_the_MAGMA_-_selected_tissue_pairs_to_analyze_the_gene_regions_of_LFPL_by_FUSION
Genes (252): ACP2, ACTR1B, ADCY3, ANAPC4, ANGEL2, ANKK1, ANKRD24, APOLD1, ARFGEF2, ARFRP1, ARG1, ARPC3, ASB16, ATP2A1, ATP6V1E1, ATP6V1E2, ATXN2L, BCKDK, BLMH, BMAL1, BMPR2, C1QTNF4, C2CD2L, C3orf38, CABLES1, CALCRL, CAMKK2, CAMKMT, CCDC57, CCDC92, CDC25B, CDC26, CENPO, CENPW, CEP192, CFAP251, CHMP3, CHST10, CLEC18A, CLEC18C, CLN3, CLOCK, COMTD1, CORO6, CREB3, CRIPT, CSE1L, CTSW, DAG1, DARS1, DCAF16, DCAKD, DCPS, DDX19B, DGKQ, DHRS11, DNAJC27, DNASE2, DPYSL4, EDEM3, EEF1AKMT2, EEIG1, EHBP1L1, EIF3C, EIF6, ERAP1, ERAP2, EXOSC6, FAM114A2, FAM216A, FARP1, FEZ2, FIBP, FNBP4, GALK1, GALNT4, GBA2, GGNBP2, GIT1, GLYR1, GMEB2, GMPPB, GNGT2, GOSR1, GPN3, GSDME, HABP4, HELLS, HHLA2, HINFP, HMBS, HMGN1, HOOK2, HOXA9, HOXB4, HSD17B12, HSD3B7, HTT, IDUA, IL12RB1, IL20RB, IL27, INCA1, INO80E, INTS15, INVS, IQCN, ITGAD, ITIH3, ITIH4, KAT8, KCNB1, KL, KTN1, L3MBTL2, LIME1, LRFN2, LRRC69, LTBP3, LYSMD1, LYZ, MAFF, MAP2K5, MAP3K3, MAP4, MAPK3, MAST2, MAST3, MCM6, MED23, MED27, MELTF, MLLT10, MMEL1, MMP24OS, MON1A, MORN3, MPV17L2, MRPL38, MSL2, MST1R, MTIF3, MUSTN1, MYBPC3, MYO19, NCOA1, NDUFAF1, NFAT5, NPC1, NPIPB6, NPIPB7, NUDT18, NUP88, PHF13, PIK3C3, PLA2G6, PLCB3, PLEKHA6, PML, POC1B, POM121C, PRDM4, PRDX5, PREPL, PRMT6, PRPF4, PRSS53, PRXL2B, PSMD9, PTRHD1, PYGB, RABEP1, RAD18, RAD9B, RAMAC, RAP2A, RAPGEF2, RASSF1, RBM6, RCC1L, REELD1, REEP3, RERE, RGP1, RHOF, RILPL2, RIN3, RMC1, RMDN1, RPS6KC1, RSRC2, RTEL1, SENP6, SERPINC1, SGF29, SH2B1, SHOX2, SHTN1, SIRT4, SKOR1, SLC25A12, SLC26A1, SLC35E2B, SLC39A13, SLC5A11, SMARCAL1, SMARCD2, SNX32, SPDYE5, SPNS1, SSH2, STK24, STK33, STOML1, STRADA, STX1B, SULT1A1, SULT1A2, TBC1D12, TBX6, TFDP2, THAP12, TIPIN, TMEM163, TMEM165, TMEM60, TMIE, TNFAIP8, TRIM35, TRIP12, TRPC4AP, TUFM, UBA7, UBASH3B, UQCC1, USP53, VKORC1, VPS29, YJEFN3, ZBTB34, ZBTB7A, ZCCHC4, ZDHHC2, ZKSCAN5, ZNF276, ZNF316, ZNF608, ZNF664, ZNF668, ZNF696, ZNHIT3, ZZEF1

Column: 41598_2025_19697_MOESM3_ESM.xlsx-Supplementary_Table_S22-Unnamed_1
Genes (252): ACP2, ACTR1B, ADCY3, ANAPC4, ANGEL2, ANKK1, ANKRD24, APOLD1, ARFGEF2, ARFRP1, ARG1, ARPC3, ASB16, ATP2A1, ATP6V1E1, ATP6V1E2, ATXN2L, BCKDK, BLMH, BMAL1, BMPR2, C1QTNF4, C2CD2L, C3orf38, CABLES1, CALCRL, CAMKK2, CAMKMT, CCDC57, CCDC92, CDC25B, CDC26, CENPO, CENPW, CEP192, CFAP251, CHMP3, CHST10, CLEC18A, CLEC18C, CLN3, CLOCK, COMTD1, CORO6, CREB3, CRIPT, CSE1L, CTSW, DAG1, DARS1, DCAF16, DCAKD, DCPS, DDX19B, DGKQ, DHRS11, DNAJC27, DNASE2, DPYSL4, EDEM3, EEF1AKMT2, EEIG1, EHBP1L1, EIF3C, EIF6, ERAP1, ERAP2, EXOSC6, FAM114A2, FAM216A, FARP1, FEZ2, FIBP, FNBP4, GALK1, GALNT4, GBA2, GGNBP2, GIT1, GLYR1, GMEB2, GMPPB, GNGT2, GOSR1, GPN3, GSDME, HABP4, HELLS, HHLA2, HINFP, HMBS, HMGN1, HOOK2, HOXA9, HOXB4, HSD17B12, HSD3B7, HTT, ID1, IDUA, IL12RB1, IL20RB, IL27, INCA1, INO80E, INTS15, INVS, IQCN, ITGAD, ITIH3, ITIH4, KAT8, KCNB1, KL, KTN1, L3MBTL2, LIME1, LRFN2, LRRC69, LTBP3, LYSMD1, LYZ, MAFF, MAP2K5, MAP3K3, MAP4, MAPK3, MAST2, MAST3, MCM6, MED23, MED27, MELTF, MLLT10, MMEL1, MMP24OS, MON1A, MORN3, MPV17L2, MRPL38, MSL2, MST1R, MTIF3, MUSTN1, MYBPC3, MYO19, NCOA1, NDUFAF1, NFAT5, NPC1, NPIPB6, NPIPB7, NUDT18, NUP88, PHF13, PIK3C3, PLA2G6, PLCB3, PLEKHA6, PML, POC1B, POM121C, PRDM4, PRDX5, PREPL, PRMT6, PRPF4, PRSS53, PRXL2B, PSMD9, PTRHD1, PYGB, RABEP1, RAD18, RAD9B, RAMAC, RAP2A, RAPGEF2, RASSF1, RBM6, RCC1L, REEP3, RERE, RGP1, RHOF, RILPL2, RIN3, RMC1, RMDN1, RPS6KC1, RSRC2, RTEL1, SENP6, SERPINC1, SGF29, SH2B1, SHOX2, SHTN1, SIRT4, SKOR1, SLC25A12, SLC26A1, SLC35E2B, SLC39A13, SLC5A11, SMARCAL1, SMARCD2, SNX32, SPDYE5, SPNS1, SSH2, STK24, STK33, STOML1, STRADA, STX1B, SULT1A1, SULT1A2, TBC1D12, TBX6, TFDP2, THAP12, TIPIN, TMEM163, TMEM165, TMEM60, TMIE, TNFAIP8, TRIM35, TRIP12, TRPC4AP, TUFM, UBA7, UBASH3B, UQCC1, USP53, VKORC1, VPS29, YJEFN3, ZBTB34, ZBTB7A, ZCCHC4, ZDHHC2, ZKSCAN5, ZNF276, ZNF316, ZNF608, ZNF664, ZNF668, ZNF696, ZNHIT3, ZZEF1

Column: 41598_2025_19697_MOESM3_ESM.xlsx-Supplementary_Table_S23-Supplementary_Table_S23_Utilize_the_MAGMA_-_selected_tissue_pairs_to_analyze_the_gene_regions_of_LFPR_by_FUSION
Genes (254): ACADVL, ACP2, ADCY3, ANAPC4, ANGEL2, ANKK1, ANKRD24, APOLD1, ARFRP1, ARG1, ARPC3, ASB16, ATP2A1, ATP6V1E1, ATP6V1E2, ATXN2L, B3GAT1, BCKDK, BLMH, BMAL1, BMPR2, C1QTNF4, C3orf38, C6orf62, CABLES1, CALCRL, CAMKK2, CAMKMT, CCDC57, CCDC92, CDC25B, CDC26, CENPC, CENPO, CENPW, CEP192, CFAP251, CHMP3, CHRNB1, CHST10, CLEC18A, CLEC18C, CLN3, CLOCK, COMTD1, CORO6, CREB3, CRIPT, CSE1L, CTDNEP1, CTSS, CTSW, DAG1, DARS1, DCAF16, DCAKD, DCPS, DDX19B, DGKQ, DHRS11, DNAJC27, DNASE2, DPYSL4, ECM1, EDEM3, EEF1AKMT2, EEIG1, EHBP1L1, EIF3C, EIF6, ELP5, ERAP1, ERAP2, EXOSC6, FAM114A2, FAM216A, FARP1, FEZ2, FIBP, FNBP4, GALK1, GALNT4, GBA2, GGNBP2, GIT1, GLYR1, GMEB2, GMPPB, GNGT2, GOSR1, GSDME, HABP4, HELLS, HHLA2, HMBS, HMGN1, HOOK2, HOXA9, HOXB4, HSD17B12, HSD3B7, IL12RB1, IL20RB, IL27, INCA1, INO80E, INTS15, INVS, IQCN, ITGAD, ITIH3, ITIH4, IVNS1ABP, KAT8, KCNB1, KL, L3MBTL2, LIME1, LRFN2, LRRC43, LRRC69, LTBP3, LYSMD1, LYZ, MAFF, MAP2K5, MAP3K3, MAPK3, MAST2, MAST3, MCM6, MED23, MED27, MLLT10, MMEL1, MMP24OS, MON1A, MORN3, MPV17L2, MRPL38, MSL2, MST1R, MTIF3, MUSTN1, MYBPC3, MYO19, NCOA1, NDUFAF1, NFAT5, NFE2L1, NPC1, NPIPB6, NPIPB7, NUDT18, NUP88, PACS1, PDIA6, PHF13, PIK3C3, PLA2G6, PLEKHA6, PML, POC1B, POM121C, PRDM4, PRDX5, PREPL, PRMT6, PRPF4, PRSS53, PRXL2B, PSMD9, PTRHD1, PYGB, RABEP1, RABGAP1L, RAD18, RAD9B, RAMAC, RAP2A, RAPGEF2, RASSF1, RBM6, RCC1L, REELD1, REEP3, REEP5, RERE, RGP1, RHOF, RIN3, RMC1, RMDN1, RPS6KC1, RSRC2, RTEL1, RTF1, SENP6, SERPINC1, SGF29, SH2B1, SHOX2, SHTN1, SIRT4, SKOR1, SLC26A1, SLC35E2B, SLC39A13, SLC5A11, SMARCD2, SNX32, SPDYE5, SPNS1, SSH2, SSR3, STK24, STK33, STRADA, STX1B, SULT1A1, SULT1A2, TBC1D12, THAP12, THAP3, TIPIN, TMEM163, TMEM165, TMEM60, TNFAIP8, TRIM13, TRIM35, TRIP12, TRPC4AP, TUFM, UBA7, UBASH3B, UBE2I, UQCC1, USP53, VIT, VKORC1, VPS29, XRCC6, ZBTB34, ZBTB7A, ZCCHC4, ZDHHC2, ZKSCAN5, ZNF276, ZNF316, ZNF664, ZNF668, ZNHIT3, ZZEF1

Column: 41598_2025_19697_MOESM3_ESM.xlsx-Supplementary_Table_S23-Unnamed_1
Genes (254): ACADVL, ACP2, ADCY3, ANAPC4, ANGEL2, ANKK1, ANKRD24, APOLD1, ARFRP1, ARG1, ARPC3, ASB16, ATP2A1, ATP6V1E1, ATP6V1E2, ATXN2L, B3GAT1, BCKDK, BLMH, BMAL1, BMPR2, C1QTNF4, C3orf38, C6orf62, CABLES1, CALCRL, CAMKK2, CAMKMT, CCDC57, CCDC92, CDC25B, CDC26, CENPC, CENPO, CENPW, CEP192, CFAP251, CHMP3, CHRNB1, CHST10, CLEC18A, CLEC18C, CLN3, CLOCK, COMTD1, CORO6, CREB3, CRIPT, CSE1L, CTDNEP1, CTSS, CTSW, DAG1, DARS1, DCAF16, DCAKD, DCPS, DDX19B, DGKQ, DHRS11, DNAJC27, DNASE2, DPYSL4, ECM1, EDEM3, EEF1AKMT2, EEIG1, EHBP1L1, EIF3C, EIF6, ELP5, ERAP1, ERAP2, EXOSC6, FAM114A2, FAM216A, FARP1, FEZ2, FIBP, FNBP4, GALK1, GALNT4, GBA2, GGNBP2, GIT1, GLYR1, GMEB2, GMPPB, GNGT2, GOSR1, GSDME, HABP4, HELLS, HHLA2, HMBS, HMGN1, HOOK2, HOXA9, HOXB4, HSD17B12, HSD3B7, ID1, IL12RB1, IL20RB, IL27, INCA1, INO80E, INTS15, INVS, IQCN, ITGAD, ITIH3, ITIH4, IVNS1ABP, KAT8, KCNB1, KL, L3MBTL2, LIME1, LRFN2, LRRC43, LRRC69, LTBP3, LYSMD1, LYZ, MAFF, MAP2K5, MAP3K3, MAPK3, MAST2, MAST3, MCM6, MED23, MED27, MLLT10, MMEL1, MMP24OS, MON1A, MORN3, MPV17L2, MRPL38, MSL2, MST1R, MTIF3, MUSTN1, MYBPC3, MYO19, NCOA1, NDUFAF1, NFAT5, NFE2L1, NPC1, NPIPB6, NPIPB7, NUDT18, NUP88, PACS1, PDIA6, PHF13, PIK3C3, PLA2G6, PLEKHA6, PML, POC1B, POM121C, PRDM4, PRDX5, PREPL, PRMT6, PRPF4, PRSS53, PRXL2B, PSMD9, PTRHD1, PYGB, RABEP1, RABGAP1L, RAD18, RAD9B, RAMAC, RAP2A, RAPGEF2, RASSF1, RBM6, RCC1L, REEP3, REEP5, RERE, RGP1, RHOF, RIN3, RMC1, RMDN1, RPS6KC1, RSRC2, RTEL1, RTF1, SENP6, SERPINC1, SGF29, SH2B1, SHOX2, SHTN1, SIRT4, SKOR1, SLC26A1, SLC35E2B, SLC39A13, SLC5A11, SMARCD2, SNX32, SPDYE5, SPNS1, SSH2, SSR3, STK24, STK33, STRADA, STX1B, SULT1A1, SULT1A2, TBC1D12, THAP12, THAP3, TIPIN, TMEM163, TMEM165, TMEM60, TNFAIP8, TRIM13, TRIM35, TRIP12, TRPC4AP, TUFM, UBA7, UBASH3B, UBE2I, UQCC1, USP53, VIT, VKORC1, VPS29, XRCC6, ZBTB34, ZBTB7A, ZCCHC4, ZDHHC2, ZKSCAN5, ZNF276, ZNF316, ZNF664, ZNF668, ZNHIT3, ZZEF1

Column: 41598_2025_19697_MOESM3_ESM.xlsx-Supplementary_Table_S24-Supplementary_Table_S24_Utilize_the_MAGMA_-_selected_tissue_pairs_to_analyze_the_gene_regions_of_AFPL_by_FUSION
Genes (297): A1BG, ACADVL, ACP2, ACSS1, ADCY3, ADORA2B, AIP, ALKBH3, ANKK1, AP3B1, ARFGEF2, ARFRP1, ARG1, ARIH2, ARL17A, ASB16, ATP2A1, ATP6V1E2, ATXN2L, B3GAT1, BAG5, BBS1, BCKDK, BLK, BLMH, BMAL1, BMP8A, BMPR2, BOLA1, BOLA2, C1QTNF4, C3orf38, CABLES1, CAMKK2, CAMKMT, CAMTA2, CCDC71, CCDC92, CCM2, CCS, CENPO, CENPW, CEP192, CEP97, CFAP251, CHMP3, CHRNB1, CHST10, CLEC18A, CLEC18C, CLN3, CLP1, COMTD1, CORO6, CREB3, CRIPT, CSDC2, CSE1L, CSNK1G2, CTSW, CXXC5, DAG1, DCAF16, DCAKD, DDX19B, DGKQ, DGKZ, DHRS11, DHX35, DNAJC27, DNAJC4, DNASE1, DPYSL4, DZIP3, ECM1, EDEM3, EEF1AKMT2, EEF1G, EEIG1, EIF3C, EIF6, EML3, ERAP1, EVI5, EXOSC6, FAM114A2, FAM167A, FARP1, FBN2, FEZ2, FIBP, FKRP, FNBP4, GALK1, GALNT4, GBA2, GDPD3, GFPT1, GGNBP2, GIT1, GLYR1, GMEB2, GNA12, GOLPH3L, GOSR1, GPR83, GTF2I, GTF2IRD2, GYG1, H1-0, HAAO, HINFP, HMBS, HMGN1, HOOK2, HORMAD1, HOXA10, HOXA9, HOXB4, HSD17B12, HSD3B7, HTT, IDUA, IFT38, IL12RB1, IL20RB, IL27, INCA1, INO80E, INTS5, INVS, IQCN, IRF2BPL, ITGAD, ITIH3, KANSL1, KAT8, KCNB1, KDM4B, KL, KLHL24, L3MBTL2, LAMB2, LBHD1, LIME1, LRFN2, LRRC37A2, LRRC43, LYSMD1, MAFF, MAP2K5, MAP3K3, MAP4, MAPK3, MAST2, MAST3, MCM6, MED23, MEI1, MELTF, MGMT, MMEL1, MON1A, MORN3, MPV17L2, MRE11, MRPL38, MRPS9, MST1R, MTIF3, MVP, MYBPC3, MYO19, NCF1, NCKIPSD, NCOA1, NDUFAF1, NFAT5, NFE2L1, NME4, NPC1, NPIPB6, NPIPB7, NUDCD3, NUDT18, PABPC1L, PABPC4, PARP6, PDE6D, PDPR, PDZK1IP1, PELI3, PHF13, PIK3C3, PITPNC1, PLA2G6, PLCB3, PMM1, POC1B, POC5, POM121C, PRDM4, PRDX5, PREPL, PRMT6, PRPF4, PRSS53, PRXL2B, PSMD9, PTRHD1, PYGB, RAD18, RAD9B, RALGPS1, RAMAC, RAP2A, RASSF1, RBM6, RCC1L, RERE, RGP1, RHOF, RMC1, RSRC2, RTF1, SDHA, SEMA4D, SERPINC1, SETDB1, SGF29, SH2B1, SHTN1, SIRT4, SKOR1, SLC25A12, SLC26A1, SLC26A6, SLC2A8, SLC35E2B, SLC39A13, SLC5A11, SLC66A3, SMARCD2, SNW1, SNX32, SPDYE5, SPNS1, SRR, SSH2, SSR3, ST13, STK24, STK33, STRADA, STX1B, SULT1A1, SULT1A2, TANK, TBX6, TEF, THBS3, TMED6, TMEM163, TMEM60, TMEM63B, TMOD2, TMX2, TNFAIP8, TNFSF12, TNFSF13, TOP2B, TRAP1, TRIP12, TRPT1, TTC19, TTLL4, TUFM, UBA7, UBASH3B, UBE2R2, UBXN7, UNC13D, VIL1, VKORC1, VPS29, WDR6, WIPF2, XRCC3, XRCC6, YPEL3, YWHAB, ZBTB7A, ZKSCAN5, ZNF664, ZNF668, ZNHIT3, ZZEF1

Column: 41598_2025_19697_MOESM3_ESM.xlsx-Supplementary_Table_S24-Unnamed_1
Genes (298): A1BG, ACADVL, ACP2, ACSS1, ADCY3, ADORA2B, AIP, ALKBH3, ANKK1, AP3B1, ARFGEF2, ARFRP1, ARG1, ARIH2, ARL17A, ASB16, ATP2A1, ATP6V1E2, ATXN2L, B3GAT1, BAG5, BBS1, BCKDK, BLK, BLMH, BMAL1, BMP8A, BMPR2, BOLA1, BOLA2, C1QTNF4, C3orf38, CABLES1, CAMKK2, CAMKMT, CAMTA2, CCDC71, CCDC92, CCM2, CCS, CENPO, CENPW, CEP192, CEP97, CFAP251, CHMP3, CHRNB1, CHST10, CLEC18A, CLEC18C, CLN3, CLP1, COMTD1, CORO6, CREB3, CRIPT, CSDC2, CSE1L, CSNK1G2, CTSW, CXXC5, DAG1, DCAF16, DCAKD, DDX19B, DGKQ, DGKZ, DHRS11, DHX35, DNAJC27, DNAJC4, DNASE1, DPYSL4, DZIP3, ECM1, EDEM3, EEF1AKMT2, EEF1G, EEIG1, EIF3C, EIF6, EML3, ERAP1, EVI5, EXOSC6, FAM114A2, FAM167A, FARP1, FBN2, FEZ2, FIBP, FKRP, FNBP4, GALK1, GALNT4, GBA2, GDPD3, GFPT1, GGNBP2, GIT1, GLYR1, GMEB2, GNA12, GOLPH3L, GOSR1, GPR83, GTF2I, GTF2IRD2, GYG1, H1-0, HAAO, HINFP, HMBS, HMGN1, HOOK2, HORMAD1, HOXA10, HOXA9, HOXB4, HSD17B12, HSD3B7, HTT, ID1, IDUA, IFT38, IL12RB1, IL20RB, IL27, INCA1, INO80E, INTS5, INVS, IQCN, IRF2BPL, ITGAD, ITIH3, KANSL1, KAT8, KCNB1, KDM4B, KL, KLHL24, L3MBTL2, LAMB2, LBHD1, LIME1, LRFN2, LRRC37A2, LRRC43, LYSMD1, MAFF, MAP2K5, MAP3K3, MAP4, MAPK3, MAST2, MAST3, MCM6, MED23, MEI1, MELTF, MGMT, MMEL1, MON1A, MORN3, MPV17L2, MRE11, MRPL38, MRPS9, MST1R, MTIF3, MVP, MYBPC3, MYO19, NCF1, NCKIPSD, NCOA1, NDUFAF1, NFAT5, NFE2L1, NME4, NPC1, NPIPB6, NPIPB7, NUDCD3, NUDT18, PABPC1L, PABPC4, PARP6, PDE6D, PDPR, PDZK1IP1, PELI3, PHF13, PIK3C3, PITPNC1, PLA2G6, PLCB3, PMM1, POC1B, POC5, POM121C, PRDM4, PRDX5, PREPL, PRMT6, PRPF4, PRSS53, PRXL2B, PSMD9, PTRHD1, PYGB, RAD18, RAD9B, RALGPS1, RAMAC, RAP2A, RASSF1, RBM6, RCC1L, RERE, RGP1, RHOF, RMC1, RSRC2, RTF1, SDHA, SEMA4D, SERPINC1, SETDB1, SGF29, SH2B1, SHTN1, SIRT4, SKOR1, SLC25A12, SLC26A1, SLC26A6, SLC2A8, SLC35E2B, SLC39A13, SLC5A11, SLC66A3, SMARCD2, SNW1, SNX32, SPDYE5, SPNS1, SRR, SSH2, SSR3, ST13, STK24, STK33, STRADA, STX1B, SULT1A1, SULT1A2, TANK, TBX6, TEF, THBS3, TMED6, TMEM163, TMEM60, TMEM63B, TMOD2, TMX2, TNFAIP8, TNFSF12, TNFSF13, TOP2B, TRAP1, TRIP12, TRPT1, TTC19, TTLL4, TUFM, UBA7, UBASH3B, UBE2R2, UBXN7, UNC13D, VIL1, VKORC1, VPS29, WDR6, WIPF2, XRCC3, XRCC6, YPEL3, YWHAB, ZBTB7A, ZKSCAN5, ZNF664, ZNF668, ZNHIT3, ZZEF1

Column: 41598_2025_19697_MOESM3_ESM.xlsx-Supplementary_Table_S25-Supplementary_Table_S25_Utilize_the_MAGMA_-_selected_tissue_pairs_to_analyze_the_gene_regions_of_AFPR_by_FUSION
Genes (282): A1BG, ACADVL, ACP2, ADCY3, ADORA2B, ALKBH3, ANKK1, AP3B1, ARFGEF2, ARFRP1, ARG1, ARL17A, ASB16, ATP2A1, ATP6V1E2, ATXN2L, BAG5, BBS1, BCKDK, BLK, BLMH, BMAL1, BMP8A, BMPR2, BOLA1, BOLA2, C1QTNF4, C2CD2L, C3orf38, CABLES1, CAMKK2, CAMKMT, CAMTA2, CCDC92, CCS, CENPO, CENPW, CEP192, CFAP251, CHMP3, CHRNB1, CHST10, CLEC18A, CLEC18C, CLN3, CLP1, COMTD1, CORO6, CREB3, CRIM1, CRIPT, CSDC2, CSE1L, CTDNEP1, CTSW, CXXC5, DAG1, DCAF16, DCAKD, DDX19B, DGKZ, DHRS11, DHX35, DNAJC27, DNAJC4, DNASE1, DNASE2, DPP3, DZIP3, ECM1, EDEM3, EEF1AKMT2, EEF1G, EEIG1, EIF3C, EIF6, EML3, ERAP1, EVI5, EXOSC6, FAM114A2, FAM167A, FARP1, FBN2, FEZ2, FIBP, FKRP, FNBP4, GALK1, GALNT4, GBA2, GDPD3, GFPT1, GGNBP2, GIT1, GLYR1, GMEB2, GNA12, GOLPH3L, GOSR1, GPR83, GTF2IRD2, HAAO, HHLA2, HINFP, HMBS, HMGN1, HOOK2, HORMAD1, HOXA10, HOXA9, HOXB4, HSD17B12, HSD3B7, IFT38, IL12RB1, IL27, INCA1, INO80E, INTS5, INVS, IQCN, IRF2BPL, ITGAD, ITIH3, KANSL1, KAT8, KCNB1, KIF1C, KL, KLHL24, L3MBTL2, LBHD1, LIME1, LRFN2, LRRC37A2, LRRC43, MAFF, MAP2K5, MAP3K3, MAP4, MAPK3, MAST2, MAST3, MCM6, MED23, MEI1, MELTF, MGMT, MON1A, MORN3, MPV17L2, MRE11, MRPL38, MRPS21, MRPS9, MST1R, MTIF3, MVP, MYBPC3, MYO19, NCOA1, NDUFAF1, NFAT5, NFE2L1, NPC1, NPIPB6, NPIPB7, NUDT18, PABPC4, PDE6D, PDPR, PELI3, PHF13, PIK3C3, PITPNC1, PLA2G6, PLCB3, PMM1, POC1B, POC5, POM121C, PRDM4, PRDX5, PREPL, PRMT6, PRPF4, PRSS53, PSMD9, PTRHD1, PYGB, RAD18, RAD9B, RALGPS1, RAMAC, RAP2A, RASSF1, RBM6, RCC1L, REEP5, RERE, RGP1, RHOF, RMC1, RPS6KC1, RSRC2, RTF1, SDHA, SEMA4D, SERPINC1, SETDB1, SFSWAP, SGF29, SH2B1, SHTN1, SIRT4, SKOR1, SLC25A12, SLC26A1, SLC26A6, SLC2A8, SLC35E2B, SLC39A13, SLC5A11, SLC66A3, SMARCD2, SNW1, SNX32, SPDYE5, SPNS1, SRR, SSH2, SSR3, STK24, STK33, STRADA, STX1B, SULT1A1, SULT1A2, TANK, TBX6, TEF, TFDP2, THBS3, TMED6, TMEM163, TMEM248, TMEM60, TMOD2, TMX2, TNFAIP8, TNFSF12, TOP2B, TPM2, TRAP1, TRIM35, TRIP12, TRPT1, TTC19, TTLL4, TUFM, UBA7, UBAP1, UBASH3B, UBE2Z, UBXN7, UNC13D, VIL1, VKORC1, VPS29, WDR6, WIPF2, XRCC3, XRCC6, YPEL3, ZBTB7A, ZKSCAN5, ZNF276, ZNF664, ZNF668, ZNHIT3, ZZEF1

Column: 41598_2025_19697_MOESM3_ESM.xlsx-Supplementary_Table_S25-Unnamed_1
Genes (283): A1BG, ACADVL, ACP2, ADCY3, ADORA2B, ALKBH3, ANKK1, AP3B1, ARFGEF2, ARFRP1, ARG1, ARL17A, ASB16, ATP2A1, ATP6V1E2, ATXN2L, BAG5, BBS1, BCKDK, BLK, BLMH, BMAL1, BMP8A, BMPR2, BOLA1, BOLA2, C1QTNF4, C2CD2L, C3orf38, CABLES1, CAMKK2, CAMKMT, CAMTA2, CCDC92, CCS, CENPO, CENPW, CEP192, CFAP251, CHMP3, CHRNB1, CHST10, CLEC18A, CLEC18C, CLN3, CLP1, COMTD1, CORO6, CREB3, CRIM1, CRIPT, CSDC2, CSE1L, CTDNEP1, CTSW, CXXC5, DAG1, DCAF16, DCAKD, DDX19B, DGKZ, DHRS11, DHX35, DNAJC27, DNAJC4, DNASE1, DNASE2, DPP3, DZIP3, ECM1, EDEM3, EEF1AKMT2, EEF1G, EEIG1, EIF3C, EIF6, EML3, ERAP1, EVI5, EXOSC6, FAM114A2, FAM167A, FARP1, FBN2, FEZ2, FIBP, FKRP, FNBP4, GALK1, GALNT4, GBA2, GDPD3, GFPT1, GGNBP2, GIT1, GLYR1, GMEB2, GNA12, GOLPH3L, GOSR1, GPR83, GTF2IRD2, HAAO, HHLA2, HINFP, HMBS, HMGN1, HOOK2, HORMAD1, HOXA10, HOXA9, HOXB4, HSD17B12, HSD3B7, ID1, IFT38, IL12RB1, IL27, INCA1, INO80E, INTS5, INVS, IQCN, IRF2BPL, ITGAD, ITIH3, KANSL1, KAT8, KCNB1, KIF1C, KL, KLHL24, L3MBTL2, LBHD1, LIME1, LRFN2, LRRC37A2, LRRC43, MAFF, MAP2K5, MAP3K3, MAP4, MAPK3, MAST2, MAST3, MCM6, MED23, MEI1, MELTF, MGMT, MON1A, MORN3, MPV17L2, MRE11, MRPL38, MRPS21, MRPS9, MST1R, MTIF3, MVP, MYBPC3, MYO19, NCOA1, NDUFAF1, NFAT5, NFE2L1, NPC1, NPIPB6, NPIPB7, NUDT18, PABPC4, PDE6D, PDPR, PELI3, PHF13, PIK3C3, PITPNC1, PLA2G6, PLCB3, PMM1, POC1B, POC5, POM121C, PRDM4, PRDX5, PREPL, PRMT6, PRPF4, PRSS53, PSMD9, PTRHD1, PYGB, RAD18, RAD9B, RALGPS1, RAMAC, RAP2A, RASSF1, RBM6, RCC1L, REEP5, RERE, RGP1, RHOF, RMC1, RPS6KC1, RSRC2, RTF1, SDHA, SEMA4D, SERPINC1, SETDB1, SFSWAP, SGF29, SH2B1, SHTN1, SIRT4, SKOR1, SLC25A12, SLC26A1, SLC26A6, SLC2A8, SLC35E2B, SLC39A13, SLC5A11, SLC66A3, SMARCD2, SNW1, SNX32, SPDYE5, SPNS1, SRR, SSH2, SSR3, STK24, STK33, STRADA, STX1B, SULT1A1, SULT1A2, TANK, TBX6, TEF, TFDP2, THBS3, TMED6, TMEM163, TMEM248, TMEM60, TMOD2, TMX2, TNFAIP8, TNFSF12, TOP2B, TPM2, TRAP1, TRIM35, TRIP12, TRPT1, TTC19, TTLL4, TUFM, UBA7, UBAP1, UBASH3B, UBE2Z, UBXN7, UNC13D, VIL1, VKORC1, VPS29, WDR6, WIPF2, XRCC3, XRCC6, YPEL3, ZBTB7A, ZKSCAN5, ZNF276, ZNF664, ZNF668, ZNHIT3, ZZEF1

Column: 41598_2025_19697_MOESM3_ESM.xlsx-Supplementary_Table_S26-Supplementary_Table_S26_Utilize_the_MAGMA_-_selected_tissue_pairs_to_analyze_the_gene_regions_of_PBC_by_FUSION
Genes (19): CCDC88B, CLEC16A, DENND1B, DGKQ, FCRL3, GSDMB, IDUA, IKZF3, IL12RB2, IRF5, NFKB1, ORMDL3, PLEKHM1, PPHLN1, SMC4, SYNGR1, TRIM59, TYK2, ZNF875

Column: 41598_2025_19697_MOESM3_ESM.xlsx-Supplementary_Table_S26-Unnamed_1
Genes (20): CCDC88B, CLEC16A, DENND1B, DGKQ, FCRL3, GSDMB, ID1, IDUA, IKZF3, IL12RB2, IRF5, NFKB1, ORMDL3, PLEKHM1, PPHLN1, SMC4, SYNGR1, TRIM59, TYK2, ZNF875
